Paper: PMC13785101 (part 2 of 2)
Source: Rummagene, which extracts columns of genes from supplementary tables. Genes are given as human symbols even where the study used another organism, and not in the table's order.

Column: Table1.xlsx-S3-Unnamed_5
Genes (1668): CLEC12A, STK32A, FKBP1A, SNX10, DENND3, PRRX1, UGCG, RAPGEF5, CXCL5, STC2, KCNMA1, CFAP69, MYO5C, SCN7A, TXLNG, ATP8A1, SHE, TUSC3, ALDH1B1, HSPA2, APOBEC3B, MEOX2, GABARAPL2, EDA2R, CD36, STARD13, ACVRL1, NBEA, CEACAM21, XCL2, CLEC14A, SIRPD, ZNF589, MLPH, KITLG, FCER1G, KRT5, U2AF1L4, SNCAIP, CD93, P2RY2, OASL, MMP9, RBP4, AVIL, SLC47A1, FHL5, RPL12, ITPRIP, S1PR1, CPXM2, RANBP3L, ALOX5, COL1A2, ATP1B3, GFRA2, LRCH2, SVEP1, CRYZ, RPL7A, DNA2, LGR5, IFITM10, PARP15, NFASC, CAP2, SYCP2L, CD109, ID1, RPS6KA6, CFAP77, ITGB3BP, ZNF860, DSP, BACE2, PGBD5, FABP3, PCDHGA6, EFHD1, KLK11, RBMXL1, H2BC14, SERPINE1, HCST, PLAAT4, FAM32A, SCUBE2, EPGN, GIPC3, SULT2B1, SPIC, KIR3DL1, ERCC4, PON3, TRIM51, GSTM3, UBALD2, SLC60A1, SYTL3, CADM2, TMEM53, H3C1, RAB11FIP1, POMZP3, CRYAB, SSH1, CDH19, WEE1, PAWR, ARSD, WFDC12, DRC11, KLF7, HSD17B14, COXFA4L2, SMU1, RASEF, SCN1A, THY1, ELN, PIK3AP1, GSTM1, HACD1, CMTM3, BEX1, BGN, ARHGAP18, LIPN, CLDN1, ADAMTS12, ROS1, CRY1, DEPP1, XKRX, KCNJ5, ART4, ERP27, ZFX, SLC16A14, SLC10A5, FLNC, ADGRF1, UGT2B28, H1-10, PTGR3, ATF7IP2, SAP25, DUSP18, GPD1, H1-4, MAN2B1, TMEM265, MS4A14, ADCY8, CD274, H4C13, HEMGN, BSCL2, SLC35G6, FLRT3, TPSD1, SYAP1, MYOCD, COX17, TMC7, ATAD2, SLC25A19, MFAP3L, MATN3, PSME2, PPL, PPRC1, SEC14L4, CD101, ATOH8, SPATA20, HSPB6, GPC6, TMPRSS2, CYP4A11, VCPKMT, ST8SIA4, TUBA3D, CYTH4, CD80, IL3RA, BMPER, OR2AE1, GIPC2, ANKRD18B, LILRB4, HPS3, TLCD4, NPY1R, MIS18BP1, PAQR7, SNX22, CA13, ZNF354B, TMEM63B, CRIP2, CYP2A6, CCR4, PSMB10, NPY4R, RGS6, H2AC8, ZNF366, FCGR3A, NCMAP, CDH1, MT1G, CTSS, TLR6, FAM107A, FAP, PIGR, CNN1, ZBTB43, HSPA1B, PTPRO, FGFBP1, CEACAM5, ARHGEF5, SESN3, SLC15A2, NPR1, GPR15, IGSF10, TENM3, S100P, PRSS8, ZNF571, ATP6V0D2, STK17A, NOTCH3, SCPEP1, NOX4, DEPTOR, GSTM4, CDRT15, ALOX5AP, UBE2B, INHBB, PTCD1, HLA-DQB1, COLEC12, MXRA7, NRGN, FCGBP, PCDHA13, SNAI2, AQP3, S1PR3, UBC, DNAJC6, PODN, TMSB15B, CAVIN1, ENG, ST6GAL1, FUT1, TXK, CD226, ELAPOR1, CAB39L, C15orf61, TCEANC, NFIL3, TEC, SOCS2, HMGN2, ZNF792, ACTR3C, BICD1, THBS1, SERPINB8, KL, C8B, CCDC102B, POTED, DUSP5, LACC1, CCL13, RUBCNL, VNN2, CXCL17, OPN1LW, HAVCR2, STON2, TMEM45B, KRTAP10-4, TOX3, CAPG, MAP2, RNF148, RNF182, PSD3, OLR1, ASRGL1, SINHCAF, RHEX, TYRP1, PLA2G1B, SAMD4A, ARL4D, C4BPA, SFRP5, OR4M1, HS3ST2, LBHD1, LCLAT1, HSD17B7, ABCC4, CEP170, TSLIG1, PSME4, SUB1, GPRC5B, RARRES1, AKAP12, CD180, RGS13, PEBP4, IFT70B, KIR2DS4, TSPAN4, FMOD, ADGRG2, PSENEN, DHRSX, SVBP, HFE, ADAMTS1, CA2, CHRNA1, BRINP1, SLC2A9, UTY, CA4, UFSP2, MAP3K8, MTHFD2L, PARD6B, CSPP1, UBQLN4, SIRPA, C7, BCL6B, SPANXD, BPIFA1, GK3, TENM2, CD300LG, CHRDL1, LY6E, CAPN13, CRIP1, HSD17B13, AMACR, NOSTRIN, MMP12, SP2, CDC42EP2, PRKG1, BNIP3, SLC19A3, GNA15, ETAA1, RPL17, SAT1, GPR34, PDE3B, RPS15A, SLX9, SLC31A2, LRRC37B, ZNF486, TYRO3, TLL1, GCH1, KCTD3, PRG4, CA12, TYMP, OR2L8, MS4A7, RARB, UGT2B4, CC2D2B, RNASE6, TEK, KLK10, TIPIN, RIMKLB, RNF152, ARL4A, B4GALNT3, ZDBF2, APOL4, MOXD1, LYPLAL1, PDK1, LGALS9C, SFTA2, ARHGAP28, TMEM100, PTCH1, FIGN, SOST, SGMS2, TNNT2, JAK3, ENPEP, H4C16, TREM1, KLRC4, MFNG, KLF16, ACSM2A, LILRA2, C1orf167, ZNF426, PDCD1LG2, GRK3, SEPTIN5, CEMIP2, ZNF600, ZNF154, PAM16, KRTAP9-4, CD8B, KCTD14, TIFAB, OMD, MUCL3, OR2M5, MS4A15, FRG1, CCDC125, SFRP4, LAMP5, CEMIP, EMCN, DIPK2B, PCDHB2, SLC20A2, POPDC2, NEDD4L, PTCHD1, FAM13A, SCCPDH, RPL27A, ANKRD1, TNFRSF12A, SLC16A1, RFLNB, INO80B, ZNF385D, TMEM229A, FFAR2, ACP5, PCDH20, SNAP25, PPT2, UCP2, MICB, GPM6B, PMF1, JAKMIP2, PABPC1L2A, H2BC15, MICA, CCN3, EDN1, REPS2, FAM124B, MGP, TUBB4B, LUM, TSPAN15, EGFL6, ANKRD37, LAYN, H2BC4, ERBB4, ALG10, CD68, FAM227B, MBOAT2, TPD52L1, SMPDL3B, ACTG2, PCDH9, PI15, SUPT3H, CFP, IGFBP2, PPP1R14A, MT1F, RPL10, NTM, EEIG2, OR52N5, KSR1, DNAJC5B, ZFY, ANGPTL4, SH3RF2, KLF4, REL, H2BC17, SLC38A5, LTBP1, C3AR1, POU2AF1, DOK6, PMAIP1, OR14I1, IRF8, NABP1, ACTC1, PADI2, H2BC7, CCIN, PHACTR4, FOSL2, FFAR4, CATSPERZ, CMKLR1, GATA2, NRCAM, SLC20A1, HIF1A, GPCPD1, ZFP57, CCL3, SPOCK1, PDGFD, RIC3, ACKR4, IGF1, CDH6, SELE, MARCHF3, PHLDB1, CCDC7, ZNF90, SESTD1, LONRF1, ST6GAL2, SLC6A6, EIF1AX, SNAI1, ID3, ZSCAN16, PTCHD4, UGT1A10, ALAS2, KIR2DL1, FABP4, FAM180A, ZNF440, CACNA2D1, MAPDA, LHX9, HMGN3, CYP2B6, P3H2, OSM, DCK, LXN, ULBP1, MNDA, CHML, CSPG4, PER3, PARP9, AEBP1, SLC2A3, ANKRD22, IGSF21, LOX, FGA, ADGRE5, RBIS, TNFAIP1, ZBED2, ZNF644, ICAM2, DCUN1D3, H2AZ1, FOXF1, RASIP1, ANKMY2, MEST, HSPA1L, CATSPERB, COXFA4, SCGB3A2, EBF1, NCAM2, RMI1, ITGA2, CHPT1, AKT3, TNFRSF21, TMEM80, PLA2G5, CYYR1, CCL22, SULT1C4, PLBD1, C2orf15, ALPP, DUSP8, ZC3H12C, RPS3A, PPP1R1C, NSMCE1, H2BC21, KHDRBS3, AFF3, ADRB1, RASSF4, IL16, SEPTIN3, SKP2, CGAS, PHLPP2, SCNM1, IL2RA, COL15A1, CLU, ANAPC15, SGK1, PCDHB16, NRROS, RANBP17, SGCA, PRB1, CLDN34, CD33, RPS7, NUP62, CASP5, MAFF, EEF1E1, F3, SLC5A8, IL1RN, DISP1, CASS4, TCN2, PARVG, SLC26A2, DTL, CDKN2B, CACNB1, FBP1, AKR1C1, DPYS, OSGIN2, AP1S3, SLC5A4, RND1, RPL32, GSTT1, GALNT12, FRMD4B, VAMP2, PRDM1, RASSF9, CLEC5A, ENC1, LILRB1, ALDH2, ELOVL7, FADS3, GGTLC2, ERVFRD-1, ANXA1, ROBO4, CDK15, ABO, CTSZ, COL3A1, COL14A1, FBXO32, ITGB2, CCDC80, SOD2, RGS9, GCNT4, KLHL6, MUC20, KCNJ2, CCL18, PCDHA12, CREB5, ITGA2B, SH2D1B, TAS2R31, CD248, TPM1, STEAP2, MFSD2A, BGLAP, SERBP1, KCNIP1, OR56A3, BMPR1B, MACC1, VEGFC, TLR8, BMP6, H2BC26, NOS3, PHLDA1, E2F6, GPR84, H4C6, NUAK1, CFAP161, PRELP, RHOF, KRTAP10-1, NCF2, RPS13, PFN2, PSMB8, OSBPL6, PIK3C2G, CYBB, TXNDC5, EXOC6, PIK3IP1, TMOD1, SELL, MISP, ATP6V1G2, RAB3IP, OR4K2, C5orf63, SLC7A7, BHLHE41, AK1, NRG1, CYP4F11, TRIM34, PCDHA10, LAD1, HEYL, GPAT3, SLC6A9, PCOLCE, PGAP1, TMEM106A, SHISA2, ABCC3, SPIN4, BCKDHB, LGALS9, ANG, PRPSAP1, RAB33A, ZNF320, PRICKLE4, PCDHA4, ADGRG6, LAMB3, KIF9, FANCF, SUSD1, CKS2, CTSK, STS, PELI1, TTLL7, TNFSF8, ZSCAN26, ZNF750, SPRR2F, PTGIS, CLEC4M, AARD, OR6C3, GNGT2, MARCHF1, SOSTDC1, STXBP6, TPM2, PSMB6, ACR, FGG, NR5A2, CYP7B1, SMAD9, SEMA3G, GPR183, MFGE8, PAGE2B, VSIG1, JAM3, PLN, ATP1A2, HOXA5, TM7SF2, CRISPLD1, CHI3L1, ADAMTS4, TSPAN33, HHEX, SORBS2, RPL13A, RND3, MMRN2, CHIA, AGR2, NCKAP1L, TNFAIP6, NEDD8, ZNF100, ALDH1L2, ALDH1A1, GAA, EBF2, ABCA1, CCBE1, APOL1, KDM5C, PAPOLB, FAM167B, FBXW10B, NNMT, PNPLA4, USP13, EDNRB, UGT2B10, UNC93B1, TRIM2, GPAM, CD163L1, SERPIND1, PLPP2, SPRY4, FRMD4A, FCRL5, CRLF1, GPC3, KBTBD7, PCDHB3, IRAK2, DES, B3GNT7, ANKRD50, ACOT1, INSIG1, RIPOR1, MUC21, IGF2BP3, ADPRM, SFRP2, MAGED1, LYN, LRRC37A3, RFX2, CXCL16, H3C2, GTF3C6, ECH1, TMEM45A, CLIP4, ATP13A3, GPIHBP1, HORMAD1, DNAJB4, NRARP, PRR13, SNRPG, CDO1, PXMP4, PDE10A, GFPT2, FAM47E, AKTIP, QPCT, ANGPTL1, LTK, SLC27A2, KLRC3, PSMB1, FAM20A, FYB2, COL1A1, RFC3, TNXB, ZNF257, RNASET2, CDA, ARFIP2, TYMS, CYB5D1, PHLDB2, TAS2R20, CSRP2, EPPIN, NTRK3, PLEK, CST2, ESM1, DYSF, RNF133, KRTAP10-6, SOCS1, TNFAIP3, FCGR2A, AGBL3, DUSP14, DDIT3, CACNA2D3, DOK2, GPR162, LILRB5, MEIS2, FKBP9, FKBP10, MYCT1, MAPK6, CYP4F3, IFT57, MYH11, CDK11A, AGAP5, ITGB4, KCNMB4, SAMSN1, LILRA1, SPP1, AVPI1, PDE1A, KCNMB1, SDC4, TSTD1, ERG, ASB3, PDE3A, OPN3, TMEM71, MX2, SERPINB1, PLEKHA3, SPRR2G, RGS7BP, SCARA5, GAS6, C3orf62, ELF5, ATP2A3, VNN1, BTK, HEPH, RHEB, GPR39, PRUNE2, PCOLCE2, SLC1A1, ERRFI1, CFH, DIPK1A, STC1, CHRM3, THSD1, SCHIP1, NLRP3, NAF1, FPR3, TNFSF12, PDE4D, NLRP2, IGFBP3, FUT8, ITGBL1, PPM1K, MMP7, FOXP2, TAS2R3, SPRED2, SCIMP, H1-2, PLEKHB1, DDB2, CHI3L2, ZNF749, MSL3B, IGLON5, LAPTM4B, NRP2, DKK2, TNFRSF9, TAS2R43, PTPN3, RAD51AP1, HK2, CA1, PLA1A, ZNF836, MATN2, LGI3, NLGN4Y, PLEKHM1, EMP1, H2AC11, COA8, CLEC1A, ALDH1A2, NMRK1, ZNF275, ITGB6, ACSM2B, CRTAC1, ALYREF, GALNT13, TTC39B, LIFR, SLC46A2, PALS2, SMAD6, IL7R, CCND1, CSRNP1, FCN1, PROX1, BTG3, PABPN1, CCRL2, GXYLT2, LMOD1, SLC5A9, H2AC13, TNFSF13, ZNF10, OR4C13, AQP5, MAMDC2, PPDPF, SLC37A2, DDX11, IFITM1, HYPK, MFAP5, NPAS2, SULT1C2, AADAC, ANKRD18A, USP2, SLC14A1, C1D, CCNJL, CSF1R, VIPR1, MACROD2, DNASE2B, TLK2, CDH13, TRHDE, FST, EPHA7, LYSMD4, DIAPH3, IL20RA, PRAMEF11, IRX3, GLB1L, ANKRD28, ITGB8, INS-IGF2, IL18, HSDL2, XRCC4, MMP2, RGS2, PCP4L1, CD5L, DCSTAMP, RPS29, LEPR, SDS, C12orf75, FUCA1, PLEKHO1, CYTIP, LY96, EID3, NLGN4X, SLN, WDCP, SACS, SLC9A7, H2BC18, SEMA3A, GOLM1, SULF1, CD69, PLAU, PDIA3, MTCP1, JAML, PGA5, UGT1A4, IGLL5, SEMA4A, ZNF701, CYP27A1, HRCT1, ODC1, COL6A5, CD38, GDF15, LY86, KIAA1143, MDGA1, TESPA1, VGLL1, FAM167A, TGFBI, RPSA, COL12A1, IGFBP5, PIR, SALL2, MUSK, MAGOHB, PLAT, HES1, SLC43A3, NEGR1, NCS1, TM4SF1, LRRC69, ZFPM2, MCEMP1, GPLD1, ENPP5, HECW2, CD22, ZHX1-C8orf76, VWC2L, PCDHA3, SGK3, CYP3A5, SLAMF8, HPR, GGT1, BANK1, TAS2R19, SLC6A14, CXCL14, H4C2, CCR2, PCDHA5, APOBEC3A, PLXNC1, OR6C76, CAPN9, VOPP1, GIMAP2, AP3S2, TFPI, NDRG4, IMMP1L, THBS2, TM4SF18, CYP4Z1, TDO2, ZNF718, AIM2, FLVCR2, MAK, DKK1, GPR132, ZNF487, CHRM1, TP63, HLA-DQA1, MAD2L1, BACH2, PXDC1, GPRIN3, MYO1G, CDH3, KLRC2, APOE, FOLH1, STAC, BAG3, LRRK2, SYT11, MIER2, EML1, SYN2, TXNDC16, ANO3, FRRS1, FGF7, SYNPO2, PGM5, H3C8, SNCA, MS4A6A, LPAR3, HIVEP3, TMEM154, ACSM3, SORBS1, HSPB7, SIGLEC16, BAMBI, POU5F1, CEACAM6, RASL11A, RRM2, SCN9A, HEY1, PLEKHA6, C1QB, POSTN, PPP2R3A, PCTP, LYRM9, ZNF44, SMOC2, ITGAE, NDUFS5, SPDYE5, PPP1R3C, CXCL13, LMLN, TBX5, MCAM, SYT15, LY6G6F, EVI2A, CARD16, H3C4, CASKIN2, ITGA7, KRTAP21-1, GAPT, CLHC1, F8, KRT4, NBPF4, PTPRZ1, KRTAP5-2, ADTRP, ETV1, RASGRF2, GADD45G, UNC13D, SESN1, CROT, CMBL, PCSK2, PDGFA, ITGA1, RSPO3, MTCL3, IFI30, PPARGC1A, FMO3, DRAM2, PPAN, GNG10, ASAH2, TMEM163, HS3ST3B1, SIK1, MTRF1L, FAM184A, POPDC1, ADGRL2, BMAL1, CCL21, BDNF, KRTAP4-6, HMGB3, GCLC, TRPC4, MUC4, ATF4, MARK1, OSMR, CA3, CPB2, OLFML2B, IDO1, PTGR1, SMCO3, NAV3, ZNF761, AIF1, SRPX2, KDM5D, CASQ2, PCDH12, SLC4A7, PTTG2, GPR75, PLPPR1, ORM2, CIST1, PCDHB15, CIART, OR51A4, ABCG2, PRSS23, GPC5, LIAT1, SLC2A14, ADAMDEC1, FOSL1, TRAPPC2, TCAF2, DDX3Y, ZFYVE9, GPA33, MYOM1, CAVIN2, METTL2B, GHR, CKLF, EHD3, ZNF799, FTH1, HP, ZNF514, TMT1A, WIF1, EIF1AY, SIGLEC12, CEACAM8, ZBTB35, TAGLN, RNF185, ACOT2, SDC3, PGCKA1, RBM4, PLCXD1, KYNU, FLNA, FAM217B, NMUR2, SCGB1A1, PRTFDC1, ATP5MGL, DAAM1, ADGRL4, SERPINF1, ADGRE1, GPR160, KCNK17, SYTL5, NPR3, NEB, KCNK3, IGFBP7, VGLL3, FBXO16, H2BC9, AKR1B1, MAPRE3, CYP4A22, PPP4R4, AKR1E2, CD84, FHDC1, AGTR2, RDH10, HNF1B, SDCBP2, HSPB8, PLA2G7, METRNL, TSPAN8, CDC20, FCN3, KIT, TAS2R13, HILPDA, DCLK1, CYBA, MAFK, TAS2R50, ZNF468, IGF2BP2, SLC16A10, H2BC5, S100A3, KRT6B, EGLN2, ACSL4, SCTR, RPS4Y1, H2AC12, TMEM150B, PHEX, ADAMTS8, FAM3B, GJC1, ALDH5A1, RPS26, MYBL1, RPL9, MSMB, DAPP1, PLCL1, TBX3, STARD4, SLC6A4, FGFR4, SIRPB1, GPR65, PDZD11, ZNF625, CYP1B1, PNP, HLA-DRB1, OR8G1, ZNF730, STAT2, TGFBR3, SLC25A20, MROH7, CHL1, MSR1, GPR176, TIFA, SAXO6, CALD1, TVP23B, TRAF5, SELP, VAV3, H2AC4, CDKN1B, EGLN3, LOXL2, TYW1B, ACTA2, MPIG6B, VEPH1, CCDC3, HLA-A, CLTRN, INPP5D, MSRB3, DYNLT5, GSDME, IQGAP2, GCNA, COL6A3, CCL15, SEMA3E, COMMD6, WDR17, CLEC7A, LRRN4, SULT1E1, INPP1, ESYT3, GVQW3, HRH1, ZBED8, MKI67, SAA2, NCEH1, HPGD, RERGL, PPARG, PYROXD1, WNT2, JDP2, SCUBE1, RBPMS2, MYCBP, POGLUT2, ANGPT2, RPS27A, MILR1, RCAN2, OR10G9, MAPK4, CYP4B1, EIF4H, KRT23, ESRP1, S100A14, PTTG1, CRISP3, NUAK2, CDKN1A, SHC3, SLC7A2, KMO, FIBIN, ST6GALNAC1, COL5A2, DND1, TPRG1, PCDHGA5, HMGN1, PRH1, H2BC8, TIPE1, RERG, CETP, LDOC1, CD52, ABCB1, DDT, LAP3, DAPK3, F13A1, ADH1C, APOD, CCL20, RGN, SERPINB3, RBP5, WFDC1, SGPP2, SNRPN, OCM2, APOH, ST3GAL6, DDX3X, LRRC1, LRRC32, MB21D2, ATP2C2, THBD, SNAPC1, TMC5, FGF12, AMIGO2, SUN2, SLC1A2, TBL1Y, TFAP2C, UAP1, SECTM1, CCN2, BICC1, AIF1L, STON1, HCAR3, FEZ1, PDGFB, SLC51B, SPHK1, BCL2A1, DACT2, MMP1, GBP2, SLC15A3, TLR1, ATP2B1, H3C10, USP27X, KLRC4-KLRK1, LYPD5, CSGALNACT1, PLTP, MUC5B, VN1R4, RGS1, ADAMTS5, CT45A5, H2AC20, PBX2, IL10RA, ARRDC4, SULT1A2, F2R, ATP8B1, AHNAK2, MTHFD1L, SIK2, SERPINE2, CD300A, SPIRE1, ZNF331, ACKR1, ZNF286A, MUC15, DCBLD2, NLRC5, RBM43, CXCR4, H3C7, CKAP2, RFESD, ENPP2, EHF, GABRB2, C8orf34, USP9Y, LAT, LTF, WASHC3, C19orf33, CLEC6A, LPL, DMBT1, ZNF550, OR2J3, SEMA3C, STAP1, SCIN, CAVIN3, DNASE1L3, CLEC1B, KDM6A, SLC22A4, STPG1, OCM, AGR3, NEDD9, C1QA, LGALSL, ARHGEF10, GRIA1, BMX, SCARB1, CLDN4, H4C1, RAP1B, MMP19, SACK1G, AZGP1, HMGCS2, MPPED2, EEF1A1, DCAF5, SLC6A20, BLID, PDZK1IP1, CSH2, KRT15, AHCYL2, PDLIM5, GJA1, HSPA4L, NOLC1, RARA, FBLN2, CFB, KIAA0040, CDH23, PDE8B, VWF, OSR1, HHIP, UBE2V1, MRPL21, FLRT2

Column: Table1.xlsx-S3-Unnamed_7
Genes (170): DAW1, SPATA18, IL5RA, DNAH3, CLXN, VWA3B, DNAJB13, TMEM231, STOML3, EFCAB12, FABP6, LRRC46, CFAP144, DNAH7, RP1, BCAS1, MDH1B, DNALI1, C1orf87, DRC5, CFAP54, DNAAF1, ODAD2, FAM81B, STK33, KCNRG, ZBBX, EFHB, CFAP126, NEK11, WDR49, ADGB, CCDC146, TCTN2, CYP2F1, LDLRAD1, SLITRK6, PIH1D2, AK8, ERICH3, FHAD1, NEK10, C6, ENKUR, FGF14, NME5, CCDC190, CFAP57, DNAH9, TEX9, SPA17, TEKT2, CFAP300, ABCA13, ANKFN1, ARMC3, AGBL2, BPIFB1, SPAG6, CCDC40, DNAAF11, TTLL9, CFAP107, STOX1, CDHR4, SPAG17, PIERCE1, SLC44A4, RSPH4A, TSPAN1, LRRC18, WDR54, MNS1, CFAP221, SPATA17, GSTA1, CHST9, EFHC1, CNGA4, SOX2, EFCAB10, CFAP45, TMEM232, UBXN10, CLIC6, WDR38, NEK5, SCGB3A1, PPIL6, CCDC170, FLACC1, FAM227A, FAM229B, RGS22, CFAP47, DLEC1, LRGUK, CFAP157, PROM1, PLEKHS1, DRC3, CFAP70, TEKT1, MORN5, ALOX15, FBXO36, GSTA2, MROH9, CIMIP6, MUC16, RSPH1, HYDIN, CAPS2, CIMAP3, DTHD1, DNAH11, TMEM212, CFAP263, FAM216B, LMNTD1, VWA3A, SAXO2, CIMIP1, DRC9, CAPS, EFCAB6, CFAP276, DNAH12, CABCOCO1, SNTN, CFAP206, DNAI4, ROPN1L, ODAD4, MYB, LRRIQ1, APOBEC4, ASB14, DNAH6, ZMYND10, DNAI1, MORN2, EFHC2, DNAI3, CP, CFAP61, CFAP251, CFAP43, CCDC60, CCDC39, FOXJ1, TSGA10, RIIAD1, CFAP91, PACRG, RIBC2, HHLA2, CFAP141, ZNF474, PZP, DCDC1, BBOF1, NWD1, EYA1, C20orf96, MS4A8, CDHR3, TOGARAM2, IQUB, HOATZ

Column: Table1.xlsx-S3-Unnamed_8
Genes (108): SLC25A37, S100A12, FCAR, CXCR1, TNFRSF10C, LILRB3, EREG, SIGLEC9, LILRA5, LILRB2, NLRP12, ARHGAP26, AP5B1, SLC16A3, CSF2RA, THEMIS2, CDK6, ADAP2, CSF3R, MAFB, SLC26A8, ADAMTSL4, GLT1D1, MCOLN1, VSIR, PROK2, CR1, SIGLEC14, FERMT3, IL18RAP, ZNF280C, SH3TC1, ITGAM, CYP2U1, GUCY1A1, MYO19, BMP4, RHBDF2, SLCO2B1, ABCG1, C5AR2, MSRB1, AQP9, LTB4R, C5AR1, MMP25, HPGDS, RAB30, SLC16A6, S100A8, LAIR1, S100A9, PRICKLE1, FPR2, SIGLEC1, MARCO, FPR1, MGAM, SYDE2, PRKG2, ARRB2, F5, VCAN, TGFB2, GYPE, PIK3R5, SLC11A1, UPP1, PYGL, PTGER2, GPM6A, CLEC4D, ZNF462, TET1, FGR, ADGRG3, CXCR2, CEBPB, IL17RA, DAAM2, DOK3, NCF4, NAIP, HCK, SIGLEC5, RUNX1T1, C1QC, ADM, NPL, PREX1, ITGAX, PRTG, ADGRE2, MEFV, CD300E, RNF149, HRH2, FRMD3, SDC2, RASGRP4, KCNAB2, MYO1F, GMIP, ANPEP, LILRA6, SLC1A3, ACP2, AP1B1

Column: Table1.xlsx-S3-Unnamed_9
Genes (232): ARHGAP29, NAMPT, BMPR2, KDR, TIMMDC1, ME3, ARV1, PDE6D, RXFP1, FAM171B, SNRNP27, BPGM, CNOT7, ZNF614, GTF2B, EPM2AIP1, PM20D2, NARS2, ZHX1, PLAG1, ZNF382, PPP2R5A, C1GALT1, ATP23, SREK1IP1, RNF128, NAPEPLD, MED1, IRAK1BP1, CFAP418, LRIF1, CETN3, RABL3, YAE1, EDIL3, CDKN2AIP, PLEKHG2, API5, MCF2L, COMMD2, ZNF429, ZNF415, CALCRL, PDK3, CLEC2B, CHMP3, GNG11, SEMA4B, NDRG3, PRUNE1, CYP4V2, PSMD10, ZFP37, ABHD17A, SRRT, ZNF675, PIGB, TMEM170A, CLN5, RPS9, TMEM184C, LRRCC1, DPY19L4, PIGK, PKIA, PYGO1, RALA, GNAI1, ASF1A, TLR3, BANF1, PGS1, KLHL9, CCP110, CALHM5, CD47, IFNAR1, KRCC1, UBXN11, ZNF223, SBNO2, C11orf71, ZNF597, ZBTB33, IL7, FES, ZNF184, ZNF391, ZDHHC15, ENPP1, NT5DC1, TFG, LIN7A, MRPL36, SNX2, PNKP, SAMM50, SEPTIN10, NXT2, TMEM47, ALDH3A2, SMAD1, CADM1, TAF6L, UQCRB, B3GALT2, TCIRG1, RBM8A, PCDH18, SFR1, UTP14C, GPX7, RO60, TAF9B, EWSR1, LMBRD1, BLZF1, ATG16L2, MAPK9, GNPDA2, MTMR2, ACADM, RIPK2, ATG4C, SCRN3, ANKRD46, DNAJC15, NDUFC2, DIPK2A, MROH1, PRCP, CXADR, USP1, ARHGEF35, PFKFB3, LRRN1, CPNE3, MICAL1, LPAR2, SVIP, PCDHB4, SLC22A31, ZNF24, TMEM106B, ABITRAM, BTNL9, SENP1, CEP41, AP3S1, MOCS3, HDHD2, PPIL4, FOXO1, CDKL2, H2BC12, TMTC3, CILK1, NDUFB5, WDR13, CCNG1, LZTFL1, ZNF480, SCYL2, ARHGAP45, TPCN2, ZNF260, DERL1, HLTF, ABTB1, FAABTP, PALS1, CHAMP1, PELO, EXOC5, LEPROT, ZBTB41, ACADVL, MYL12B, PGRMC1, HACD3, CTSO, SAMD9, B3GNT2, SKA2, CFAP20, LYSMD3, ZNF706, SORL1, PEX12, ARL6IP5, ACVR2A, TMEM254, ZNF436, PCDHB13, MARVELD2, IL1A, MANEA, BASP1, NDNF, RPP38, SEM1, ZNF277, ERGIC2, LZIC, LAPTM4A, NEK7, CEP295NL, SLC2A12, VAMP4, ZNF33B, ATG7, ERBIN, TXNDC12, GIN1, DTD2, PGBD3, PTGES3, RNF2, FZD6, MOSPD2, RAB23, TWSG1, DYNLT3, ETFRF1, ENTPD3, RBM19, RWDD2B, SRR, MAL2, LAMA5, BDH2, NHLRC2

Column: Table1.xlsx-S3-Unnamed_10
Genes (57): ANXA3, AMOT, GPRC5A, WFS1, C10orf67, GALNT5, NR1D2, SERTM1, CDON, CEACAM1, CDC50B, UBL3, FOXA2, N4BP1, LIPH, NXN, TUFT1, ARHGEF26, PTPN21, CNTN6, TNNC1, SEMA5A, TACSTD2, STX11, CACNG4, SCEL, CAV1, OLFML3, KLF5, EXPH5, HEG1, TAPT1, RRAS, ST6GALNAC5, SERTAD4, SBSPON, EFR3B, AGER, JPH1, OCLN, WNT7A, MYRF, C1orf198, KCNN3, CLIC5, C1orf116, AJUBA, ST6GALNAC2, GRAMD2A, LAMC2, SCD5, SUSD2, SPOCK2, RXRG, CAV2, GGTLC1, SLAIN1

Column: Table1.xlsx-S3-Unnamed_11
Genes (75): KALRN, PDK4, TLE1, FASLG, PSME1, HIF3A, MCCC1, CCL2, IL32, TNF, CORO6, FGD4, TNS2, TMEM255A, PEAR1, CSRP1, FMO5, CCL4, CCDC141, CPNE2, PADI4, SSH2, LGMN, DCAF7, DUSP10, SLC38A2, PIK3CB, HMGB2, CCL8, G0S2, PDGFC, TSPYL2, PLA2G4F, PDGFRA, GBP1, ZBTB16, VANGL2, DNAH5, KIAA1549, FZD4, RPGR, CNTROB, DYNC2I1, GLIPR2, TMEM204, NKD1, ZMYND8, VLDLR, AXIN2, TGFB3, TNFSF15, NT5DC3, LGI4, USP53, PRODH, GFOD1, GSTA4, AASS, FSCN1, TTN, MSC, SYTL4, ALDH1L1, ZFAND5, SLC16A12, KLF15, IP6K3, SYBU, CLMN, PSTPIP2, TAL1, CD14, ARHGAP6, TSC22D3, TASP1

Column: Table1.xlsx-S3-Unnamed_12
Genes (702): NEXN, PTGDR, CLEC10A, TFCP2L1, ARG1, C1QTNF1, RFX5, MAOA, MASP1, DDIT4, KLHL2, HLA-DMB, TLR7, FMN1, CD2, IDH1, GIMAP4, PCED1B, CLSTN2, HIVEP1, FKBP5, VEGFD, PAMR1, GIMAP8, SMAP2, ITK, GPR171, GLIPR1, NR1D1, MFAP2, STON1-GTF2A1L, HK3, GPSM2, SIRPB2, CNR1, NUP210, MT1E, HIGD1B, SORT1, ABCD2, PKNOX2, TMEM176B, MGST1, HGF, ALPL, PLPPR4, CX3CR1, IRF4, SYTL2, RASD1, SLC25A18, ZNF827, MEF2C, RASAL3, MAL, SLAMF7, MTARC1, AZIN2, UBE2L6, DOCK5, TRIL, SLCO2A1, EPSTI1, HTRA3, TRAT1, STARD10, PLA2G10, PGC, MX1, SERPINA3, CASP1, FBN1, TENT5C, APLN, LCK, TBXAS1, RHOJ, XCL1, HLA-F, CD48, STXBP4, MT1B, SAP30, PRLR, ISM1, FNBP1, MYH10, JCHAIN, LRIG1, DUOXA1, PPP1CB, CLEC3B, ERAP2, DUOX1, MZB1, SEPTIN1, TCEAL6, CSGALNACT2, SFXN5, ZAP70, KLF9, SMCO4, EFNB2, ADAM19, VEGFA, RPRD2, ATP6V1G1, GBP5, STEAP4, GZMB, PON2, DPT, VSNL1, IKZF4, OLFML2A, GPR174, GGT5, KLRB1, SMAGP, ARRDC2, ADAMTS3, BMF, PRF1, SNTB1, MRPS25, MPP3, DNAJA1, IFIT3, SERPINB9, RASGRP1, PLA2G2A, PEG3, ACE, NAAA, TACC2, CD3E, LST1, INMT, GBP3, HLA-DPB1, FCMR, FAR2, IFNGR1, FGL2, DOCK10, APOC1, IL1RAP, ITGB7, DGKG, NID1, CD79A, MT4, CFD, PFKFB2, MAP4K1, FCGR2B, ADAMTS9, SH3BGRL, TP53I3, RTP4, CD96, LY9, TMEM106C, CD1E, CCDC159, TMEM140, PPIC, IFI44, P2RY10, TCIM, RASGRP3, NRN1, DDX60, UBD, TBC1D16, PTPRC, ADIRF, RIDA, TASL, GALNT17, AFF2, ATOSB, NFE2L3, NOS1, ANK2, RNF125, VCAM1, BEX2, NFATC2, SULT1B1, PKHD1L1, PTN, CD59, SAMD9L, HELB, ARHGAP10, SGSM1, DHRS9, CD3G, MT2A, CD5, CCL19, CACHD1, LDB2, ST6GALNAC3, SLIT3, APOLD1, IL33R, F2RL3, CAMK4, CCR7, SEL1L3, CXCL12, GLDN, TMEM229B, RASSF5, GCSAM, HLA-DOA, SKAP1, LEF1, TIE1, CST7, SLAMF6, MAP3K6, SOX4, TAF1B, HCAR2, CARD11, SGCD, SPRED1, MS4A4A, TIGIT, KLRD1, MPHOSPH6, DCC, STARD8, TCEA2, MAP1B, ISYNA1, TTC39A, ADRA1A, GLUL, PCDHB11, IFIT1, CPVL, SCML4, GZMH, IL1B, OAS1, SLC19A2, VCL, IL2RB, CXorf65, LRP2, ZNF608, AHR, IFI44L, TSPAN11, ARHGDIB, IL12RB2, TLR5, ITGAL, CAMK2N1, TAGAP, CXCL9, ACOXL, TNR, EOMES, IGFBP4, SIGLEC10, DLC1, MS4A1, ITM2A, SRPX, ELL2, ITM2C, SIT1, KCNJ15, ARHGAP42, PRKCQ, KREMEN1, CD247, MYOZ1, IFIH1, IRX6, CTLA4, LYZ, SMAD3, TMEM35B, HTR3C, HVCN1, CYGB, TMTC1, IL1R2, PTK2B, MXRA5, ISLR, LGALS2, NAP1L1, NOAZFP, CD1C, DET1, MMP8, CTNNAL1, STAMBPL1, CERS6, TFEC, ASCC1, MAML2, CD3D, SEC14L1, DRAM1, PLEKHG1, PLAC8, TRIM21, TAMALIN, CLEC4E, FRMD6, C9orf152, LAX1, SP110, MT1M, SLA2, CIT, FOLR2, SP140, CD28, HOXA4, SEMA6A, NELL2, GIMAP6, SPSB1, ADA2, IL18BP, IKZF1, GALNT18, LIPA, ABCA3, TNFSF10, KLRG1, CFTR, CACNB2, FCRL6, TBX4, CCN5, IKZF3, ASL, TNFSF13B, CLEC2D, GEM, KLRF1, SPON2, GRAP2, RNF150, TRAF3IP3, PTPRCAP, BST2, CD200, NEO1, BLNK, GZMA, SLC22A15, TBC1D8, SMIM3, MBNL3, GUCY1A2, PPP1R16B, CD4, PIK3C2B, MAOB, GLI3, ADRA1B, KCNE1, PRDX6, LRRTM4, LONRF3, CLDN5, MSLN, CXCR3, SV2B, ADAMTS15, APCDD1, FAM162B, PRICKLE2, ALOX15B, P2RY13, TTC6, SPN, GMFG, MET, MTRR, GNA14, EDNRA, RHOBTB2, MPZL2, METTL24, OTULINL, HYAL2, STAT4, SERPINF2, STAB2, XCR1, ESR1, SH2D2A, CD27, IRS2, DLL4, PLA2G4C, APOBEC3D, GPNMB, ABCC8, LPAR6, BTN3A1, CHIT1, FLT1, BAALC, CYFIP2, NLRC4, HCLS1, PLA2G2D, GPC4, AQP1, RARRES2, TAP1, CEP70, STAB1, GBP4, OAS3, LAMA2, GM2A, ECRG4, CCL5, FGD6, TINAGL1, APOL3, RSAD2, HTR2B, BTLA, PDE4B, NFE2, SCNN1A, JAM2, PAQR5, FASN, PAPSS2, SLC7A8, PTPN22, BCL11B, CLEC4A, GSN, GRIK4, MID1, TIMP4, SLFN5, BATF2, GBE1, ZNF521, LAMA4, SLA, HLA-DRA, HLA-E, IGSF6, CORO1A, IFI35, GPR18, SIRPG, OLFML1, WIPI1, SH2D1A, H2AC21, CD8A, LAMB1, PDE1C, TUBA1A, ARHGEF15, TPPP3, TMEM156, ATP1B2, ARNT2, COL4A1, IL33, SAMD3, CXCL10, RIGI, GPX3, DNM2, ZNF618, RHOH, SEPTIN6, CHN1, ZNF630, FRAS1, PDE7B, FCRL3, EVA1C, COL4A2, LIMD1, DACT1, HIP1R, CD200R1, RIPOR2, ABHD14A, NHSL1, RSPO2, FGFBP2, ICAM3, MID1IP1, RHOU, POLB, GZMK, INHBA, SH3PXD2B, LBH, RUNX3, MT1X, SHMT1, GATM, NID2, BCL2L2, DCP1B, GALNT15, HAS3, MAP3K1, IL4R, ACSL1, NRXN3, GCA, GGTA1, DOK4, DACH1, SPTSSA, ARHGAP20, PTPRG, CD163, GRB10, TSPYL5, CD37, RGS4, XAF1, IL2RG, AOX1, DRD1, ADIPOR2, NUDT16, ALKAL2, SLCO4A1, PRR16, TREM2, PCDH17, TBC1D10C, NXF3, IFNG, MT1A, ITGA5, TNFRSF1B, CCL11, MAMLD1, CYSLTR1, SLAMF1, TRAF1, HLA-DQA2, LAMC1, ARHGAP15, FCHO2, IL18R1, GJA5, CENPU, RAMP3, RAMP2, CTSW, HLA-DQB2, TENT5B, PIM2, XRRA1, H4C4, FGD2, CACNA1H, IFI6, NMUR1, PRKACB, FSTL1, AOAH, STXBP1, MERTK, HLA-DOB, FYB1, TMEM176A, ZHX2, SLC36A1, CD6, SERPINA1, ANGPTL2, OAS2, THEMIS, RAC2, SPARCL1, STAT1, MXD1, WARS1, HAS2, CYSLTR2, ECHDC3, MT1H, SLC40A1, CXCL11, CDH11, PATL2, GATA3, RAVER2, CXCR6, PIEZO2, BCL6, ARL4C, LMO3, PTGER4, BCAT1, CRISPLD2, NKG7, TCEAL1, TCEA3, LRRC8A, POLR3H, PIK3CG, CLDN11, UBASH3A, MPEG1, GNLY, PYHIN1, BTN3A3, TMEM108, APOBEC3G, CD209, ITGA4, HERC6, IL4I1, FMNL2, FGF1, COLEC10, ARRDC3, PKP2, CD34, GPR146, PSMB9, CD244, P2RY8, TSPAN18, SDR16C5, ADORA3, ANO1, FLT3LG, GIMAP7, SAMHD1, AKR1C3, ANO2, PRR5L, IRAK3, H4C5, CD160, TAPBPL, HOPX, CD86, H3C11, GNG2, ARHGAP25, HOXA2, CD177, APOL6, ZDHHC9, TMEM178A, IFI27, SMPD3, HEY2, SHISA3, GBGT1, BTN3A2, NT5E, H4C3, PIK3R3, ADGRA2, RPS6KA2, PALMD, TMEM37, TLN2, IFIT2, GIMAP1, TM6SF1, TMEM130, NHSL2, PIP5K1B, P2RX7, CD40LG, TCEAL4, FXYD6, APLNR, PPT1, ITGA10, PLK2, BIRC3, APOBEC3C, HLA-DMA, ICOS, ZHX3

Column: Table1.xlsx-S3-Unnamed_13
Genes (259): COX6C, DPP4, EBP, FAM177A1, ABCE1, HMGCS1, COA7, NTRK2, SSR3, LYAR, DLAT, GNPDA1, UTP15, GPATCH4, AGPAT5, ATP6V1D, GMNN, SCD, PRRT2, ING4, MIX23, GABPB2, MTCH2, HBB, MDH1, FASTKD2, SLC1A4, AP1AR, DUSP26, FADS2, RIMKLA, SQLE, LDB1, CCDC43, SIDT1, TTC12, SLC6A1, SNRPD1, YWHAH, PCDHGA11, ZFP36L2, FDPS, DHCR7, KNSTRN, PBXIP1, WDR3, TLCD1, PBDC1, CEBPG, SPCS3, SLC36A4, SCNN1B, EFCC1, KCND3, ATIC, PTRH2, SLC41A2, PVRIG, RRAGD, OLFM1, ADAM28, PNPLA7, TIGAR, NSDHL, PCDHGA12, NBL1, FILIP1, GASK1B, TMED7, TXNL4A, GSDMB, NOD1, CACNA1C, LTBP4, CBX7, CALU, TXNDC17, TCEAL9, CHUK, SLC16A13, TTC28, DBI, LDHA, COX7B, PRAF2, DTNB, TUBG1, GKN2, SERINC2, MMRN1, TMEM144, GSTM2, NDUFB6, PUM3, FKBP14, RABGGTB, PCDHGB5, TNFRSF11B, WSB2, CLMP, DOLPP1, ETV5, CTH, RRS1, SHANK2, PLCH1, HIGD1A, DENND2A, GMFB, PUS3, FMNL3, ECT2, NDUFV2, PLAGL1, PCDHGA10, UBQLNL, NQO1, RASD2, CYB5R2, LSS, PCDHGA8, GCLM, UBASH3B, PANX1, RPS27L, PNPT1, HYCC1, PTPRQ, ADCY4, BCAS3, CCT5, DOCK4, FADS1, PDP2, STARD9, PCDHGB4, TIMM8B, RPF2, NDUFAB1, EVL, ACP3, AIMP2, COX7C, ANKRD44, RAP1GDS1, SCNN1G, LTBP3, ATG4A, DCUN1D5, RAB15, UBE2F, NOC3L, MALL, HMBS, SPON1, UTP20, ARGLU1, TIMM8A, PYROXD2, AMPD1, SRPRB, CYP51A1, SNX24, MEDAG, TARS1, SMIM12, RETREG1, PRELID3B, PUS7, ARHGEF25, SEC16B, TMEM126A, MLLT6, GLRX, MVK, SMPDL3A, SLC4A5, CNIH4, PCDHGB2, XNDC1N, TIMM21, TAF13, CCL23, PTPRS, RNF6, STEAP1, NLN, OSBPL11, ELOVL6, PIGW, SELENOI, PSMA6, IL17RB, DSEL, AP1M2, PCDHGA9, PCDHGB3, PCDHGB1, PSMD14, AMD1, POGZ, ARID5B, CHCHD3, TIMM17A, MMD, XPOT, HSPA5, SLC50A1, HMGCR, ENY2, PRRG4, COL8A1, SLC16A7, POGLUT1, RAN, UBXN2B, P2RY1, PLEKHH2, MRPS23, NUDCD1, GHITM, IL11RA, WDR12, DSC2, OSTM1, ACAT2, RUVBL1, TRABD2A, PLXDC1, SRSF5, DNAJC3, LIMD2, PAICS, NUDT5, TMEM97, PDCL3, GSTO1, LTV1, AACS, ARPC3, NQO2, GDPD3, CPAMD8, CENPN, POGLUT3, POLR1B, AGBL1, THSD7A, SLC6A16, ACSS2, TPCN1, ZNF770, CBR1, HLF, RIOK1, PDIA6, METTL13, OR5P2, UBA7

Column: Table1.xlsx-S4-Supplementary_Table4_STRING_protein_protein_interaction_network
Genes (31): SLC7A5, CXCL12, ALPL, IL1B, C1R, EGR1, CXCL2, EPHX2, FOS, ARG1, EPHX1, CFTR, HGF, HDC, FOSB, CXCL1, SLC7A1, JUN, ACSL1, IL6, SLC7A11, IER3, PSAT1, SLC40A1, PTGS2, FASN, HMOX1, BLVRB, PHGDH, ATF3, CXCL10

Column: Table1.xlsx-S4-Unnamed_1
Genes (32): CXCL2, SLC7A5, LIPG, FOSB, PTGS2, EGR1, PHGDH, SLC7A11, PSAT1, SLCO4A1, FASN, STAT4, HMOX1, SLC40A1, FOS, JUNB, CXCL10, IER3, SLC7A1, EPHX1, IL1B, CXCL1, SAA1, HGF, CXCL12, IL6, EPHX2, TNFSF10, PLIN2, KRT19, JUN, YARS1

Column: Table1.xlsx-S5-Supplementary_Table5_PPI_hub-gene_prioritization_using_four_cytoHubba_algorithms; Table1.xlsx-S5-Unnamed_2
Genes (20): CXCL10, IER3, PTGS2, IL6, FOS, CXCL2, CXCL12, FASN, HMOX1, FOSB, HGF, ATF3, EGR1, JUN, TNFSF10, CXCL1, ARG1, SAA1, IL1B, JUNB

Column: Table1.xlsx-S5-Unnamed_1; Table1.xlsx-S5-Unnamed_4
Genes (19): HGF, FOS, CXCL2, FASN, CXCL1, CXCL12, PTGS2, IL1B, ARG1, JUN, ATF3, CXCL10, JUNB, FOSB, HMOX1, TNFSF10, EGR1, IL6, IER3

Column: Table1.xlsx-S5-Unnamed_3
Genes (20): IL6, FOS, CXCL2, CXCL10, EPHX2, IL1B, JUN, JUNB, FOSB, IER3, ATF3, TNFSF10, PTGS2, ARG1, FASN, HGF, CXCL1, CXCL12, HMOX1, EGR1
